Paper: PMC4648499
Source: Rummagene, which extracts columns of genes from supplementary tables. Genes are given as human symbols even where the study used another organism, and not in the table's order.

Column: pone.0143045.s004.xls-Adherens_junction_components-Unnamed_1
Caption: Each of adherens and tight junctions had 50 pathway components (see **S4 File**)  The components of adherens and tight junction.(XLS)  Click here for additional data file
Genes (41): ACP1, AFDN, BAIAP2, CDC42, CDH1, CREBBP, CSNK2A1, CTNNA1, CTNNB1, CTNND1, FARP2, FER, FGFR1, FYN, IGF1R, INSR, IQGAP1, LEF1, LMO7, MAP3K7, MET, NLK, PARD3, PTPN1, PTPN6, PTPRB, PTPRF, PTPRJ, PTPRM, RHOA, SMAD4, SNAI1, SNAI2, SORBS1, SRC, SSX2IP, TJP1, VCL, WAS, WASL, YES1

Column: pone.0143045.s004.xls-Tight_junction_components-Unnamed_1
Caption: Each of adherens and tight junctions had 50 pathway components (see **S4 File**)  The components of adherens and tight junction.(XLS)  Click here for additional data file
Genes (34): AFDN, AMOTL1, ASH1L, CASK, CDC42, CDK4, CGN, CRB3, CSNK2A1, CTNNB1, EXOC3, EXOC4, GNAI1, MAGI1, MAP3K20, MPDZ, OCLN, PALS1, PARD3, PATJ, PTEN, RAB13, RAB3B, RHOA, SPTAN1, SRC, SYMPK, TJAP1, TJP1, TJP2, TJP3, VAPA, YBX3, YES1

Column: pone.0143045.s003.xls-PD_Sig_Exp_Genes-Unnamed_6
Caption: for AD were obtained. The list of differentially expressed genes can be found in **S3 File**  List of significantly expressed genes in AD and PD.(XLS)  Click here for additional data file
Genes (897): AACS, AAGAB, AASDHPPT, ABCA8, ABHD2, ABHD6, ABTB3, ACACB, ACOT7, ACP2, ACSL6, ACTN4, ACTR10, ACTR2, ACTR6, ADAM23, ADGRB3, ADIPOR2, ADK, AFF1, AFF3, AGAP1, AGGF1, AGK, AGPS, AGTR1, AHCY, AHNAK2, AKAP12, AKAP7, AKAP8L, AKIRIN1, AKT3, ALDH1A1, AMD1, AMPD2, ANAPC15, ANAPC16, ANAPC7, ANK1, ANKH, ANKRD29, ANKRD40, ANKRD50, ANLN, ANXA6, ANXA7, AP1G2, AP3D1, AP3S1, APBA1, APBA3, ARFGEF2, ARHGEF7, ARHGEF9, ARID1B, ARID5B, ARL1, ARL10, ARL6, ARL6IP5, ARMCX2, ARMCX4, ARMCX5, ASMTL, ASPHD2, ATF2, ATF7, ATL1, ATMIN, ATOSB, ATP2A3, ATP2B2, ATP5F1C, ATP5PB, ATP6V0D1, ATP6V1A, ATP6V1G1, ATP8A2, ATP8B1, AUP1, AZGP1, B3GALNT1, B3GAT1, B3GNT2, BANF1, BANP, BCAP29, BCAS2, BCAT1, BCL2, BCL2L11, BCR, BEND4, BEND5, BEX1, BLOC1S2, BLVRA, BMI1, BNIP3L, BRWD1, BSDC1, BTG1, C17orf58, C1D, C2CD5, C2orf72, C2orf80, C3orf18, C9orf78, CACNA1B, CACNA1G, CACNB3, CADPS2, CALCOCO2, CALN1, CAMK2B, CAMK2D, CAMKV, CAMLG, CAP2, CASC3, CBFB, CBLN1, CBLN2, CCAR2, CCDC117, CCDC85A, CCK, CCKBR, CD22, CDC27, CDC42, CDH8, CDK14, CDK2AP2, CDK5R2, CDK8, CEBPD, CELF4, CEP15, CEP170B, CEP350, CEP41, CEPT1, CERS2, CERS6, CES2, CFLAR, CHD2, CHGB, CHML, CHRM3, CHRNB3, CHST3, CLK4, CNIH3, CNKSR3, CNPY2, CNTN4, COG1, COL16A1, COL5A3, COLGALT1, COMT, COPS3, COPS4, COQ10B, CORO2A, COX11, CPLX2, CREBBP, CRTC3, CRYAB, CRYZL1, CSMD1, CSNK1G2, CSPG4, CTCF, CTDSP2, CTDSPL, CUL2, CUX1, CUX2, CX3CL1, CXXC1, CYB561, CYB5R1, CYP2J2, DAB1, DALRD3, DAPK1, DAPL1, DAZAP1, DCAF6, DCK, DCLK1, DCLRE1C, DCUN1D5, DDC, DDIT4, DDX10, DDX17, DDX56, DENND1B, DENND2B, DENND5B, DENR, DHDDS, DHFR, DHX36, DIP2A, DIPK1B, DKK3, DLD, DLK1, DLL1, DMAC2L, DMXL2, DNAJB6, DOCK5, DOK6, DOLK, DOP1A, DPF2, DPP6, DRD2, DSTN, DYNC1I1, DYNC1LI1, EBAG9, EBF1, EBF3, ECE2, ECHDC1, EEF1A1, EEIG2, EID1, EID2B, EIF1B, EIF2S1, EIF3A, EIF4E, ELAVL2, ELOVL6, EMSY, EN1, ENC1, ENTPD6, ENY2, EP300, EPC1, EPG5, EPHA4, ERC2, F8, FABP7, FAM107A, FAM184A, FAM204A, FAM217B, FAM3C, FAM53B, FANCG, FARSB, FASTKD3, FAXC, FBLN5, FBXL16, FBXL2, FBXO21, FBXO3, FBXW4, FGF12, FGF13, FGFR1, FJX1, FKBP4, FKBP5, FLVCR1, FRMD4A, FRY, FSD1L, FTO, FXYD6, G6PC3, GABBR2, GALNT11, GALT, GARNL3, GAS1, GBE1, GCC2, GCH1, GCN1, GDPD5, GFPT2, GFRA1, GGCX, GKAP1, GLT1D1, GNA11, GNG3, GPBP1, GPM6A, GPR161, GPR85, GPRASP2, GREM1, GRIA1, GRIA3, GSK3B, GSS, GSTZ1, GTF2H3, H2AC6, H2BC21, HAPLN2, HAPSTR1, HBP1, HDAC1, HDAC9, HDGFL3, HERPUD1, HIGD1A, HINT3, HIP1, HIP1R, HMGCR, HMGCS1, HNRNPC, HNRNPH3, HNRNPL, HNRNPM, HPCAL4, HPGD, HPRT1, HS2ST1, HSD17B7, HTR2A, HVCN1, IARS1, ICMT, IDS, IFT20, IGSF9B, IMMT, IMPACT, ING5, INO80D, INSM1, INSR, IQGAP1, IRF3, ISCA1, ITFG1, ITPR1, JADE2, JAKMIP1, JARID2, JMJD6, JMY, JPH4, KANK1, KANK4, KANSL1L, KAT2A, KAT6A, KATNAL1, KATNB1, KAZN, KCNB1, KCND3, KCNIP4, KCNJ2, KCNJ6, KCNK1, KCNS3, KDELR2, KDM4C, KHDC4, KIAA0930, KIF21B, KIF3A, KIFBP, KLC1, KLF15, KLHDC10, KLHL1, KLHL13, KLHL2, KRAS, KRCC1, KRT222, L1CAM, LAMP2, LANCL1, LAPTM4B, LARP4, LCOR, LDB2, LGALS8, LGALSL, LIN52, LMBR1, LMF1, LPIN1, LRCH3, LRP2, LRP4, LRP8, LRPAP1, LRRC3B, LRRC40, LRRC49, LRRFIP1, LRRN3, LSM5, LSS, LXN, LYRM1, MACF1, MACROD2, MAD2L1, MAF, MAGEL2, MAGI1, MAGI3, MAN2A1, MAP2, MAP2K7, MAPK8, MAPK8IP1, MAT2A, MAX, MBP, MCM4, MDH2, MDM4, ME3, MEN1, MIA3, MIGA1, MKKS, MKNK2, MLXIP, MN1, MOB4, MORC2, MOSPD1, MPPED2, MPST, MRPL30, MRPS10, MRPS25, MRPS27, MRPS5, MRS2, MSL1, MSL2, MSMO1, MT1F, MT1H, MT1M, MT1X, MT2A, MTCH2, MTCL1, MTMR9, MTURN, MTUS1, MTX3, MVK, MX1, MXI1, MYRIP, MZT2B, N4BP2L2, NAA16, NACC2, NANOS1, NAP1L2, NASP, NCALD, NCOA6, NDRG1, NDUFA9, NDUFS1, NECTIN3, NEK9, NELL2, NETO2, NEXMIF, NFASC, NFKBIA, NFYA, NIPSNAP1, NOP2, NPNT, NPTX2, NR4A2, NRAS, NRN1, NRXN1, NRXN3, NTN4, NTPCR, NUDT11, NUFIP1, NUMA1, NUPR1, OAT, OBSL1, OGFOD1, OGT, OLA1, OPA1, OPRK1, ORAI2, ORC5, OSBPL10, OSBPL1A, OSBPL8, OXR1, PACS2, PAK1, PAN2, PAPOLA, PAPPA, PBX1, PCDH8, PCLO, PCSK1, PCYOX1L, PDCD2, PDE4DIP, PDHX, PDK4, PDP1, PDS5A, PDXK, PEG10, PEMT, PER1, PEX5L, PEX7, PFN2, PGAM1, PGM2L1, PGRMC1, PHACTR1, PHACTR2, PHC1, PHF10, PHF14, PHF21A, PHLPP1, PIAS1, PIAS2, PID1, PIEZO1, PIN1, PIP4K2A, PIP5K1B, PJA2, PKIB, PKNOX2, PLA2G12A, PLAA, PLAAT3, PLBD2, PLCXD2, PLEKHB2, PLEKHM2, PLPP5, PLPPR4, PLXND1, PNISR, PNMT, PNN, PNPT1, POGK, POGZ, POLDIP3, POLR1B, PPHLN1, PPIA, PPIP5K2, PPM1B, PPM1E, PPP1CB, PPP1CC, PPP1R14B, PPP1R2, PPP2R1B, PPP2R5C, PPP2R5E, PPP3CB, PPP4R2, PPP4R3B, PPP4R4, PREPL, PRICKLE1, PRKAR2B, PRKDC, PRMT6, PRP4K, PRPS1, PRR14, PRXL2B, PSD3, PSMA5, PSMC1, PSRC1, PTBP1, PTDSS1, PTP4A1, PTPRN, PTPRN2, PTPRO, PURB, PXYLP1, QPCT, R3HDM1, RAB10, RAB27B, RAB3C, RAB6B, RABGAP1L, RAC1, RAD23B, RALYL, RAPH1, RASA1, RASGRP1, RBFOX2, RBM11, RBM28, RBM3, RBM39, RBM4B, RBM6, RBMS3, RBMX, RCAN2, RCC2, RCN2, REEP1, RELA, REPIN1, RERG, RET, RFK, RGCC, RGL2, RGS16, RGS4, RIMBP2, RIMS1, RIMS3, RMND5A, RNASEH2C, RNF114, RNF130, RNF216, RNF44, ROBO2, RPF2, RPL15, RPL35A, RPS19, RPS6KA3, RRAGC, RSKR, RSPO2, RSPRY1, RSRP1, RTN2, RUFY1, RUFY2, RUFY3, RXRA, SAFB2, SASH1, SCAPER, SCG2, SCN2A, SCN3A, SCN3B, SDC1, SDCCAG8, SEC14L1, SEC31A, SEC62, SELENOP, SEMA6D, SERBP1, SERINC3, SESN1, SEZ6L, SGIP1, SGSM1, SH3BGRL2, SHISAL1, SHMT2, SHOC2, SIN3B, SKP1, SLC10A4, SLC18A2, SLC20A2, SLC25A16, SLC2A13, SLC2A6, SLC2A8, SLC35B4, SLC35D3, SLC35E1, SLC38A10, SLC45A4, SLC6A3, SLC6A8, SLC7A5, SLC8A1, SLCO3A1, SLCO4A1, SLIT1, SLITRK4, SLITRK5, SLU7, SMAP1, SMIM7, SMYD3, SNAP25, SNCA, SNRNP70, SNX10, SNX25, SORT1, SOS1, SPCS3, SPEN, SPHK2, SPIRE1, SPOCK1, SPOUT1, SPTLC1, SRD5A1, SRM, SRP72, SRPK2, SRRT, SSBP3, SST, SSTR1, SSX2IP, ST8SIA3, STAU2, STIM2, STN1, STRAP, STX10, STX12, STXBP5L, SUB1, SUDS3, SUMO3, SUN2, SUSD4, SV2B, SV2C, SYNGR2, SYNGR3, SYNJ1, SYT1, SYT17, SYTL2, TAB3, TAPT1, TASP1, TATDN2, TBC1D30, TCF4, TECPR2, TF, TH, THAP2, THEM4, TIMCC, TIMM10B, TIMM23, TJAP1, TLK1, TM2D2, TM9SF1, TMC6, TMCC1, TMEM164, TMEM200C, TMEM222, TMEM255A, TMEM97, TNFRSF21, TOB2, TOM1L2, TOMM70, TOR1AIP1, TOX2, TOX3, TPBG, TPD52L2, TRAF6, TRAPPC13, TRIM23, TRIM28, TRIM36, TRIM9, TRPM2, TSHZ1, TSPAN13, TSPOAP1, TSR1, TTC39A, TTC39C, TTC5, TTPAL, TUB, TUBB2A, TUBD1, TXNDC9, TXNL4B, TYK2, UACA, UBE2J1, UBE2N, UBE2Q2, UBFD1, UBLCP1, UNC13C, UNC80, UQCC1, UQCRB, UROS, USP12, USP21, USP54, USP9Y, VAT1, VCAN, VDAC3, VEZT, VSIR, VSTM2A, VSTM2L, VWA5A, WASF2, WDFY1, WDR41, WDR59, WIPF3, WSB2, WSCD1, XPO1, YKT6, YME1L1, YTHDC2, ZBED11, ZBTB16, ZBTB33, ZC3H11A, ZC3H7B, ZCCHC12, ZCCHC14, ZCCHC17, ZCCHC2, ZDHHC11, ZHX3, ZMYM3, ZMYM4, ZNF140, ZNF160, ZNF175, ZNF226, ZNF24, ZNF32, ZNF385D, ZNF395, ZNF451, ZNF592, ZNF615, ZNF652, ZNF692, ZNF704, ZNF768, ZRSR2, ZWINT, ZXDC

Column: pone.0143045.s003.xls-AD_Sig_Exp_Genes-Unnamed_6
Caption: for AD were obtained. The list of differentially expressed genes can be found in **S3 File**  List of significantly expressed genes in AD and PD.(XLS)  Click here for additional data file
Genes (1905): ABCA5, ABCA6, ABCA8, ABCC12, ABI2, ABI3, ABRACL, ACAN, ACOT4, ACOX2, ACP1, ACP5, ACSF2, ACSL1, ACSM5, ACSS1, ACTA1, ACTR2, ACTR3B, ACVR2A, ACYP2, ADA, ADAM23, ADAM33, ADAMTS3, ADARB2, ADAT2, ADCYAP1, ADGRA3, ADGRE1, ADGRV1, ADORA3, ADRA2B, AEBP1, AEN, AGAP4, AGFG2, AHI1, AHSA1, AHSG, AIF1, AK4, AKR1B1, AKR1C3, AKT2, ALB, ALDH2, ALOX5, ALOX5AP, ALS2, AMER3, AMFR, AMMECR1, ANAPC16, ANG, ANGEL1, ANKRD13C, ANKRD16, ANKRD18A, ANKRD30B, ANKRD36B, ANKRD37, ANKRD40, ANKRD44, ANKRD46, ANLN, ANO1, ANO10, ANO2, ANO3, ANO8, ANP32A, ANXA4, AP2S1, APBB1IP, APOBEC3G, APOBR, APOD, AQP1, AQP5, AQP6, AQP9, ARAP1, ARHGAP25, ARHGAP29, ARHGAP30, ARHGAP32, ARHGAP4, ARHGAP9, ARHGEF10L, ARHGEF16, ARHGEF26, ARHGEF40, ARHGEF7, ARID3B, ARK2C, ARL14EP, ARL17A, ARMC5, ARMC8, ARMCX5, ARPP19, ARPP21, ARRDC5, ARSG, ASAP3, ASCL1, ASMT, ASPRV1, ASTE1, ASXL3, ATAD1, ATG101, ATG12, ATG16L1, ATG16L2, ATG7, ATOH7, ATP2B1, ATP5IF1, ATP5MJ, ATP5MK, ATP6V0A4, ATP6V1G2, ATP8A2, ATP8B2, ATPAF2, ATXN3, AUP1, AVEN, AZGP1, B3GALNT2, B3GALT4, B3GNT5, BANP, BATF, BCAN, BCAR3, BCAS2, BCAT2, BCDIN3D, BCL11A, BCL6, BDH1, BDP1, BEND5, BEND7, BEX1, BEX2, BEX3, BEX4, BEX5, BGLAP, BHLHE22, BHMT2, BICD1, BIN2, BLTP1, BMP7, BMPR1B, BNC2, BNIP3, BNIP3L, BOD1L1, BOK, BORCS5, BORCS6, BPNT2, BRWD1, BTBD8, BTN2A1, BTNL3, C10orf95, C11orf87, C14orf93, C17orf58, C17orf67, C19orf25, C19orf38, C1D, C1QA, C1QB, C1QC, C1QTNF6, C1orf167, C1orf198, C1orf54, C1orf56, C2CD3, C2CD5, C2orf68, C2orf80, C3, C3AR1, C3orf38, C4B, C8G, C8orf58, CABLES2, CACNA1B, CACNA1G, CACNA2D1, CACNA2D3, CACNB4, CADM1, CALM3, CALY, CAMK2D, CAMK4, CAMKK2, CAMLG, CAMSAP1, CAND1, CAPN15, CAPN2, CAPRIN1, CAPRIN2, CAPS, CAPS2, CARD10, CARD11, CARD19, CARD9, CARMIL1, CARTPT, CASC3, CASD1, CBFA2T3, CBS, CCDC102A, CCDC116, CCDC136, CCDC148, CCDC17, CCDC28A, CCDC85A, CCDC85C, CCDC86, CCDC88A, CCDC88B, CCDC97, CCDC9B, CCKBR, CCL2, CCL27, CCL4, CCN4, CCN5, CCNJL, CCPG1, CCR1, CCR5, CCSAP, CCT6B, CD14, CD2, CD200, CD22, CD300A, CD33, CD68, CDC40, CDH2, CDH24, CDH26, CDH3, CDH8, CDH9, CDIN1, CDK14, CDK2AP1, CDK2AP2, CDK7, CDKL2, CDKL5, CDKN2A, CDKN2C, CEACAM1, CEACAM19, CEACAM4, CEBPA, CELF5, CELSR1, CEP15, CEP290, CEP43, CEP57, CEP68, CERS2, CERS4, CERS6, CETP, CFAP53, CFAP69, CFHR2, CGREF1, CHADL, CHAF1B, CHCHD2, CHD6, CHDH, CHEK2, CHGB, CHML, CHRM5, CHRNA5, CHST11, CHST6, CIITA, CIRBP, CITED2, CLASP2, CLCC1, CLDN10, CLEC18B, CLU, CMBL, CMKLR1, CMTM3, CMTM7, CNR1, CNTFR, CNTNAP5, COA7, COL14A1, COL20A1, COL5A3, COL8A2, COLEC11, COLGALT1, COTL1, COX15, COX6C, COX7A2L, CPAMD8, CPEB1, CPLANE1, CPNE2, CPQ, CRB1, CRB2, CREG2, CRLF1, CRPPA, CRYAB, CRYM, CRYZL1, CSF1R, CSF3R, CSMD1, CSMD3, CSNK2A1, CSRNP3, CSRP1, CTDSP2, CTDSPL2, CTHRC1, CTNNAL1, CTNS, CTSC, CTXN1, CUL5, CX3CR1, CXCL12, CXCL14, CXCR1, CXCR2, CXCR4, CYB561A3, CYBB, CYP26B1, CYP2J2, CYP4X1, CYTH4, CYTIP, CYTL1, DACH2, DAND5, DAPK1, DAPK2, DBI, DCBLD1, DCLK1, DCX, DCXR, DDB2, DDHD1, DDIT4, DDIT4L, DDR1, DDX39A, DDX41, DDX42, DDX55, DENND1C, DENND2A, DENND2D, DENND5A, DERL2, DEXI, DGKI, DHCR7, DHDDS, DHRS13, DHRS2, DHRS4, DHRSX, DIRAS3, DLEC1, DLEU7, DLL1, DLX1, DMAC2, DMAC2L, DNAAF8, DNAH14, DNAH6, DNAJA1, DNAJB14, DNAJB6, DNAJC10, DNHD1, DNMT3A, DOK1, DOP1A, DPF3, DPH6, DPP10, DPP3, DPP8, DRC10, DRD1, DSE, DSN1, DST, DTD1, DTL, DTWD2, DTYMK, DUSP1, DVL2, DYNC2H1, DYNC2I2, DYNC2LI1, DYSF, DZANK1, DZIP3, EBF4, EBI3, ECH1, ECI1, EDA, EEF1AKMT2, EEIG2, EEPD1, EFCAB6, EFCAB7, EFNA4, EGLN3, EGR1, EGR2, EHBP1L1, EHD1, EID2B, EIF4E, EIF4EBP1, EIF4EBP2, EIF4G1, ELAPOR1, ELF4, ELL2, ELL3, ELMO1, ELMO3, ELOB, ELP2, ELP5, EMC6, EML3, EMP3, ENO3, EPB41L4B, EPCAM, EPCIP, EPHA10, EPHA3, EPHA5, EPHX1, EPHX2, EPOR, EPS8L2, ERAP1, ERBIN, ERC2, ERF, ERFE, ERICH3, ERVMER34-1, ESPNL, ESRRA, EVC, EVI2A, EVI2B, EXO5, EXOC8, EXOG, EXTL3, EYA4, FADD, FAM111A, FAM124A, FAM149B1, FAM167B, FAM174A, FAM181A, FAM181B, FAM187A, FAM228A, FAM25C, FAM81A, FAM89B, FANCC, FANCE, FARSB, FBXL2, FBXL7, FBXO16, FBXO17, FBXO9, FBXW7, FCGBP, FCGR2A, FCGR3A, FCGRT, FCN3, FDFT1, FDXR, FECH, FERMT1, FEZF2, FGD3, FGF12, FGF13, FGFRL1, FHL2, FHOD1, FKBP4, FLCN, FLII, FLRT3, FMO1, FMO2, FN1, FOLR3, FOSB, FOXJ1, FOXO4, FPR1, FPR2, FRAT2, FREM1, FREM3, FRMPD2, FRRS1L, FSTL5, FUZ, FXYD2, FYB1, FYCO1, FZD1, FZD2, FZD3, FZD9, FZR1, G0S2, G3BP2, GABRB2, GABRG2, GAD1, GAD2, GALM, GALNT11, GALNT17, GAP43, GAREM2, GARNL3, GAS1, GAS2L1, GATAD2A, GCC1, GCHFR, GCN1, GDA, GDF15, GDPD2, GEMIN2, GEN1, GFAP, GFRA2, GGCX, GJA4, GJB2, GJC2, GKAP1, GLB1L2, GLI1, GLI2, GLIS3, GLOD4, GLT1D1, GLUL, GLYATL1, GMIP, GMPR, GNG3, GNPTAB, GNRH1, GOLGA6L1, GOLGA8A, GOLT1B, GON4L, GPALPP1, GPAT2, GPATCH2, GPBAR1, GPC2, GPCPD1, GPHN, GPHRB, GPM6A, GPR137C, GPR158, GPR26, GPR35, GPR62, GPR63, GPRASP1, GPRASP2, GPRC5B, GRB14, GRHL2, GRIA2, GRIK1, GRIK2, GRIN2A, GRIN2B, GRIN3A, GRK6, GRM7, GRN, GSDMD, GSN, GSTCD, GSTM2, GSTM5, GTF2I, GTF3C3, GUF1, GYPC, H1-2, H2AX, H2BC12, H2BC13, H2BC14, H2BC15, H2BC17, H2BC21, H2BC26, H2BC5, H2BC9, H4C5, HARS2, HAVCR2, HCAR3, HCLS1, HCN3, HCST, HDAC1, HDC, HDIP1, HEBP1, HECTD2, HELZ, HEPACAM, HGSNAT, HHIPL1, HIP1, HIP1R, HIPK2, HIVEP2, HK3, HLA-DMA, HLA-DMB, HLA-DOA, HLA-DPA1, HLTF, HMG20B, HMGN2, HMOX1, HNRNPK, HOMER3, HOXB2, HPCAL4, HPDL, HPGDS, HPRT1, HRCT1, HS3ST1, HS3ST5, HS6ST2, HSBP1L1, HSD11B2, HSD17B1, HSD17B12, HSD17B6, HSD17B7, HSP90AA1, HSPA12B, HSPA13, HSPA14, HSPA1A, HSPA2, HSPA6, HSPA8, HSPB1, HSPB2, HSPB3, HSPB9, HTATIP2, HTR2A, HTR7, HTRA3, HUWE1, HVCN1, HYAL1, HYI, ICA1, ICA1L, ICAM3, ID4, IDNK, IER3, IFI27L2, IFI30, IFNE, IFRD2, IFT38, IGDCC4, IGF1, IGF2, IGSF3, IKBKB, IKZF1, IL10RA, IL16, IL17RA, IL17RB, IL18, IL18RAP, IL1R2, IL2RB, IL7R, IMPA2, IMPDH1, INAVA, INF2, INPP5D, INPPL1, INSL3, INSM2, INTS8, IP6K2, IP6K3, IQCK, IRAK1BP1, IRF7, ISYNA1, ITGA2, ITGA7, ITGAM, ITGAX, ITGB2, ITGB7, ITGB8, ITPK1, ITPKB, JADE1, JAKMIP1, JAML, JAZF1, JMJD6, JUP, KALRN, KANK1, KATNAL2, KBTBD6, KCNC2, KCNE3, KCNH5, KCNJ10, KCNJ16, KCNN3, KCNQ2, KCNQ3, KCNS2, KCTD11, KDM5B, KDM8, KEAP1, KHDRBS2, KIAA0319, KIAA1586, KIAA1958, KIDINS220, KIF19, KIF1B, KIF1C, KIF26A, KIF5B, KIF9, KIT, KITLG, KLF15, KLF2, KLF4, KLF8, KLHL11, KLHL18, KLHL20, KLHL21, KLHL24, KLHL35, KLHL42, KLHL6, KLKB1, KRR1, KRT15, KRTAP4-9, L1TD1, L3MBTL1, LAIR1, LAMB1, LAMP2, LAPTM5, LARP1B, LAT2, LBH, LCAT, LCLAT1, LCP1, LDLR, LDLRAD4, LEAP2, LEFTY1, LETM1, LGALS8, LGALS9C, LGI2, LHFPL2, LILRA1, LILRB1, LILRB3, LILRB5, LINGO2, LIPE, LITAF, LMBR1, LMLN, LMO7, LNPK, LOXL3, LPIN1, LRCOL1, LRG1, LRIG1, LRP1, LRP12, LRP4, LRPAP1, LRPPRC, LRRC1, LRRC18, LRRC25, LRRC32, LRRC39, LRRC40, LRRC7, LRRC73, LRRC8A, LRRC8B, LRRFIP1, LRRTM1, LRRTM3, LRRTM4, LRTM2, LSMEM2, LSP1, LSS, LST1, LTF, LY6K, LY86, LYG1, LYLDT1, LYN, LYRM9, LYSMD4, LYVE1, LZTFL1, MACROD2, MAF, MAF1, MAFF, MAL2, MAN2B1, MAP1LC3A, MAP3K13, MAP3K7, MAP3K8, MAPKAPK2, MAPKAPK3, MARK1, MBTPS2, MCEMP1, MCHR2, MCM7, MCRIP2, MDGA1, MDP1, MEAF6, MED10, MED25, MED6, MEF2A, MET, METTL13, METTL21A, METTL4, MEX3A, MFAP1, MFAP5, MFSD12, MGST1, MIA, MICALL2, MICB, MICU1, MICU3, MID1IP1, MIER2, MIGA1, MINDY1, MKKS, MKLN1, MKNK2, MKS1, MLIP, MLPH, MLYCD, MMP14, MMP25, MNAT1, MOB3A, MOB3C, MORC2, MPDU1, MPEG1, MPPED2, MPST, MPZL2, MRAS, MRGPRF, MROH6, MRPL21, MRPL30, MRPS33, MRPS6, MRTFB, MRTO4, MS4A14, MS4A6A, MS4A7, MSX1, MT1E, MT1F, MTBP, MTCH2, MTERF4, MTF2, MTFMT, MTPN, MTR, MUC1, MVB12B, MYADM, MYBPH, MYD88, MYEF2, MYH10, MYL4, MYL5, MYLK2, MYO15B, MYO1F, MYO7A, MYOT, MYOZ2, MYT1L, MZT1, NAA35, NACC2, NAGK, NAGLU, NAP1L3, NAP1L5, NAPA, NAPSA, NAV2, NCALD, NCAM1, NCBP3, NCF1, NCF2, NCKAP5, NCR3, NCR3LG1, NDFIP1, NDFIP2, NDN, NDRG2, NDST3, NDUFA5, NDUFA7, NDUFAF5, NDUFB1, NDUFS4, NDUFS5, NECAP2, NECTIN2, NEGR1, NEK3, NEK7, NELL1, NEO1, NETO1, NETO2, NEURL3, NEXMIF, NFATC1, NFE2, NFKBIZ, NHERF1, NHERF2, NHSL1, NINJ1, NKAIN1, NKAIN2, NKTR, NLK, NLRC4, NLRP3, NMB, NME5, NME8, NMNAT2, NOD2, NOL4, NOL9, NOTCH1, NOTCH2, NOTUM, NPC1, NPC1L1, NPFF, NPL, NPPA, NPTXR, NPY2R, NR0B1, NR2C1, NR3C1, NREP, NRGN, NRIP3, NRSN1, NRXN3, NSF, NSG2, NT5C3A, NT5DC2, NTM, NTN4, NTNG1, NTRK2, NTRK3, NUDT11, NUDT18, NUDT22, NUDT3, NUDT4, NUP54, NUP58, NUPR2, NWD2, NXPH1, NYNRIN, OBI1, ODAD3, ODF2L, OGA, OGFOD3, OGFRL1, OGG1, OLFM1, OLFM3, OLIG1, OPLAH, OR2T5, OR4C3, OR4N4, OR7A5, OR8H1, ORAI1, ORC3, OSBPL10, OSM, OTOP1, OTUD3, OVOL2, OXGR1, P2RX5, P2RY2, P2RY8, P3H2, P4HA2, PAGE2, PAIP2B, PAK3, PAK5, PAK6, PAM, PANK2, PAOX, PAPLN, PAQR8, PARD3, PARM1, PARP2, PARVA, PARVG, PATJ, PAXX, PBLD, PBXIP1, PC, PCDH11Y, PCDH19, PCDH20, PCDH8, PCDHA11, PCDHAC2, PCDHB14, PCDHB7, PCLO, PCP2, PCP4, PCP4L1, PCSK1, PCSK1N, PCYOX1L, PDE1A, PDE4DIP, PDE7A, PDE9A, PDIA5, PDIA6, PDP1, PDPR, PDS5A, PELI2, PERM1, PEX11B, PFKP, PFN3, PGAM2, PGC, PGLYRP2, PGM1, PGM2L1, PGM3, PHACTR1, PHB1, PHF14, PHF19, PHF20L1, PHF21B, PHGDH, PHIP, PHLDB2, PHLDB3, PHYHD1, PHYHIP, PIAS2, PIEZO1, PIEZO2, PIGQ, PIK3R1, PIKFYVE, PINLYP, PJA2, PKD1L3, PKDREJ, PKIA, PLAAT1, PLAG1, PLAGL1, PLCB3, PLCD1, PLCG1, PLCXD3, PLEKHA5, PLEKHA7, PLEKHB1, PLEKHB2, PLEKHH3, PLEKHM3, PLEKHO2, PLIN3, PLIN4, PLIN5, PLK2, PLOD3, PLPPR4, PLPPR5, PLRG1, PLXNB1, PM20D2, PMS2, PNMA5, PNOC, POGK, POLA1, POLD1, POLDIP3, POLE4, POLG, POLH, POLR1E, POLR2H, POLR3A, POLR3D, POLR3H, POSTN, POU3F2, PPARA, PPBP, PPEF1, PPFIA2, PPFIBP2, PPIL2, PPM1N, PPP1R18, PPP1R2, PPP2R1B, PPP2R3B, PPP3CA, PPP3CB, PPT2, PRAM1, PRAMEF1, PRCP, PRDM16, PRDM2, PRELP, PREPL, PRICKLE1, PRIM2, PRKAA2, PRKACB, PRKAR2B, PRKCB, PRKCE, PRKCI, PRMT2, PRMT8, PROCA1, PRODH, PROK2, PRPH2, PRR16, PRR4, PSD2, PSMD13, PSMG1, PSPH, PSTPIP1, PTAFR, PTCH1, PTCHD1, PTGES3L-AARSD1, PTOV1, PTPN3, PTPRC, PTPRG, PTPRN2, PTPRO, PTPRR, PTPRS, PURG, PYCARD, PYCR3, PYGL, PYGM, PYROXD2, QDPR, QPRT, R3HDM1, RAB14, RAB27B, RAB29, RAB2A, RAB36, RAB3B, RAB3GAP1, RAB3IL1, RAB42, RAB43, RABGEF1, RABGGTB, RAC2, RAD18, RAD51C, RALGAPA2, RAMP1, RANBP17, RANBP3L, RAP2B, RAPGEF1, RAPGEF2, RAPGEF3, RARS1, RASA2, RASAL2, RASAL3, RASGRF2, RASGRP1, RASGRP2, RASGRP3, RASL11B, RASSF2, RAX, RBFOX1, RBM11, RBM12, RBM17, RBM24, RBM25, RBM28, RBM3, RBM4, RBM6, RBP4, RCCD1, RCN3, RECK, REEP1, REPIN1, REPS1, RERGL, RFLNA, RFTN2, RFX2, RFX3, RGL2, RGL3, RGL4, RGS1, RGS10, RGS18, RGS3, RGS4, RGS6, RGS9BP, RHBDF1, RHBDF2, RHOBTB1, RHOG, RHOQ, RIC3, RILP, RIMS2, RIN3, RLBP1, RMI2, RNASE6, RNASEL, RNASET2, RNF130, RNF135, RNF14, RNF175, RNF182, RNF34, RNFT1, RNMT, ROM1, RPF2, RPH3A, RPL12, RPL9, RPP40, RPS6KA1, RSAD1, RSPO2, RSRP1, RTF1, RTN4R, RUFY2, RUNX1, RUNX3, RWDD2B, S100A12, S100A4, S100A7, S100PBP, S1PR4, S1PR5, SALL2, SALL3, SAMD1, SAMD11, SAMD12, SAMD4A, SANBR, SAP30, SAP30L, SASH3, SATB2, SCAI, SCARA3, SCG5, SCIN, SCN2A, SCN2B, SCN3B, SCN8A, SCN9A, SCOC, SCRIB, SDHAF4, SEC14L5, SEC61G, SELENBP1, SELENOP, SELPLG, SEMA3A, SEPHS1, SERHL2, SERPINA1, SERPINC1, SERPINI1, SETD6, SF3B2, SFPQ, SFRP2, SFTPC, SGIP1, SH2D6, SH3BP2, SH3PXD2B, SH3TC1, SHANK2, SHISAL1, SHMT2, SIAE, SIDT1, SIGLEC1, SIGLEC11, SIGLEC7, SIGLEC8, SIMC1, SIPA1, SIRAL2, SIRPG, SKIC3, SKP1, SLA, SLAMF8, SLC11A1, SLC12A3, SLC12A6, SLC12A8, SLC12A9, SLC16A6, SLC16A9, SLC17A2, SLC17A4, SLC17A8, SLC22A23, SLC23A3, SLC25A1, SLC25A14, SLC25A17, SLC25A18, SLC25A20, SLC25A27, SLC25A29, SLC25A35, SLC25A36, SLC25A46, SLC26A4, SLC26A6, SLC26A9, SLC2A13, SLC2A5, SLC30A3, SLC32A1, SLC35D4, SLC38A10, SLC38A12, SLC39A11, SLC39A12, SLC40A1, SLC41A1, SLC4A10, SLC4A11, SLC4A7, SLC5A11, SLC61A1, SLC7A10, SLC7A14, SLC7A4, SLC9A9, SLCO2B1, SLF1, SLFN11, SLFN5, SLFNL1, SLIT2, SLITRK1, SLITRK3, SLITRK4, SMAD7, SMAGP, SMARCD3, SMKR1, SMO, SMOC2, SMTN, SMUG1, SMYD4, SNAI1, SNAI3, SNCA, SNRPE, SNTA1, SNTG1, SNX1, SNX20, SNX31, SORBS2, SORCS3, SOWAHD, SOX13, SOX2, SOX21, SOX9, SPACA6, SPAG9, SPATA12, SPHK1, SPHKAP, SPI1, SPIN1, SPON1, SPP1, SPR, SPRN, SPRR2G, SPRYD4, SRGAP1, SRP19, SRPK3, SRPX2, SRRM1, SST, SSX2IP, ST3GAL5, ST6GAL1, ST6GAL2, ST6GALNAC4, ST6GALNAC5, ST8SIA5, STAB1, STAMBPL1, STARD10, STAT1, STAT4, STAT5A, STAT6, STAU2, STEAP3, STK10, STMN1, STT3B, STYK1, STYXL1, SUB1, SUSD3, SVOP, SYBU, SYK, SYNE1, SYNE2, SYNGR2, SYNPO2, SYNPR, SYP, SYS1, SYT1, SYT13, SYT15, SYT5, SYTL2, SYTL3, SYTL4, SZRD1, TAC3, TADA2B, TAF1D, TAF9, TAFA5, TAGAP, TARBP1, TASL, TASP1, TAX1BP3, TBC1D10C, TBC1D24, TBC1D2B, TBC1D8, TBX19, TBXAS1, TCAP, TCF3, TCFL5, TCIM, TECTA, TENM2, TERF2IP, TEX15, TFAP2C, TGFB1, TGIF2, THEMIS2, THOC1, THSD7A, TIAM1, TIMELESS, TIMM10, TIPE2, TJAP1, TJP2, TKT, TLR2, TLR5, TLR9, TM7SF3, TM9SF1, TMA16, TMA7, TMC4, TMC6, TMC8, TMCO4, TMED4, TMED5, TMEM128, TMEM129, TMEM132B, TMEM158, TMEM160, TMEM169, TMEM17, TMEM170A, TMEM184B, TMEM185B, TMEM187, TMEM200A, TMEM216, TMEM218, TMEM229A, TMEM238L, TMEM260, TMEM268, TMEM54, TMEM67, TMEM98, TMPRSS5, TMSB15B, TMT1A, TMX3, TNFRSF11A, TNFRSF11B, TNFRSF12A, TNFSF12, TNNC2, TNNI2, TNNI3K, TOMM6, TOP3A, TOX2, TP53TG3, TPD52L1, TPM1, TPST2, TPTE, TRA2A, TRABD, TRADD, TRAF3IP3, TRAF4, TRAF7, TRAPPC6B, TREM2, TREML1, TREML2, TRIL, TRIM21, TRIM23, TRIM25, TRIM33, TRIM36, TRIM47, TRIM54, TRIM63, TRIM68, TRIM8, TRIM9, TRIP10, TRMT10B, TRMT5, TRMT9B, TRPC1, TRPC3, TRPS1, TRPV2, TRUB1, TSHZ3, TSKU, TSPAN11, TSPAN15, TSPAN6, TSPO, TSPYL1, TSPYL4, TST, TSTD1, TTC38, TTC7A, TTC8, TUBB4B, TYROBP, UBA6, UBA7, UBE2T, UBE2V1, UBE2W, UBE3A, UBQLN2, UCHL1, UCK1, UGGT2, UHRF1, ULK4, UNC119B, UNC5CL, UNC5D, UNC80, UQCRB, USP11, USP13, USP15, USP36, USP51, USP7, VAMP8, VAV1, VCAN, VEGFB, VENTX, VEZT, VIPR1, VIPR2, VNN2, VPS13A, VPS13C, VPS13D, VPS35L, VPS41, VRK1, VSIG10, VSIG10L, VSIG4, VSTM2L, VWDE, WASF1, WDFY4, WDR20, WDR47, WDR55, WDR6, WDR81, WDSUB1, WFS1, WIPF1, WSB1, WSCD1, WSCD2, XK, XKR4, XKR8, XPO1, YEATS2, YTHDC2, YWHAG, YWHAZ, ZAP70, ZBBX, ZBED4, ZBTB46, ZBTB5, ZBTB7B, ZC2HC1C, ZC3H12A, ZC3H7B, ZCCHC17, ZCCHC2, ZCCHC24, ZDBF2, ZDHHC18, ZFHX3, ZFHX4, ZFP36L1, ZFP36L2, ZFP69B, ZFP82, ZFP90, ZFR2, ZFTA, ZHX2, ZHX3, ZIC5, ZIM2, ZKSCAN1, ZMAT2, ZMYM2, ZMYND15, ZNF184, ZNF211, ZNF215, ZNF219, ZNF248, ZNF25, ZNF26, ZNF319, ZNF322, ZNF337, ZNF382, ZNF385B, ZNF385D, ZNF397, ZNF407, ZNF438, ZNF44, ZNF449, ZNF479, ZNF480, ZNF502, ZNF518A, ZNF524, ZNF540, ZNF557, ZNF589, ZNF667, ZNF678, ZNF682, ZNF688, ZNF7, ZNF706, ZNF707, ZNF710, ZNF789, ZNF791, ZNF829, ZNF839, ZNF845, ZNF91, ZNG1E, ZRSR2, ZSCAN16, ZWILCH, ZWINT, ZXDC, ZZEF1
